Paper: PMC3273430
Gene lists read by software from the paper's tables and supplementary files (Rummagene). Names were converted to human gene symbols, whatever the organism studied; row order is not kept.

Column: 1471-2180-12-13.pdf-6-Unnamed_0
Genes (26): KRT5 KRT36 KRT26 KRT4 KRT40 KRT25 KRT23 KRT16 KRT18 KRT20 KRT32 KRT19 KRT10 KRT9 KRT38 KRT1 KRT31 KRT24 KRT14 KRT3 KRT7 KRT17 KRT39 KRT34 KRT37 KRT27
